Source: Rummagene, which extracts columns of genes from supplementary tables. Genes are given as human symbols even where the study used another organism, and not in the table's order.

Genes (5): CNN1, CSPG4, FGF2, TAGLN, VEGFA
Column: v1.xml-Table_2-Target

Paper: PMC12172006
